Paper: PMC8240250
Source: Rummagene, which extracts columns of genes from supplementary tables. Genes are given as human symbols even where the study used another organism, and not in the table's order.

Column: 13059_2021_2411_MOESM3_ESM.xlsx-Putative_falsitrons-gene_name
Caption: 2b, c, Additional File 1: Fig. S2b, Additional File 2: Data 1, Additional File **3**  Additional file 3: Table S1. Putative falsitrons detected from Oxford Nanopore Technologies (ONT) sequencing data for the five commonly used cell lines A549, HCT116, HepG2, K562 and MCF-7, as well as the B-lymphoblastoid cell line GM12878
Genes (40): BPNT1 CCDC86 CCNG1 CCNYL1 CD19 CDC27 CEBPZOS CFAP418 DFFA DNAJC22 ERRFI1 GAS2L3 GLIPR1 GNAS H1-0 LACTB MCM4 MED18 MSI2 NOP14 PAICS PDCD2 PGAM5 PHAX PPP6C PSD4 QPCTL RAB2B RBBP9 RPL7L1 SCAMP2 SDHAF4 SPCS3 SPPL2A ST6GALNAC4 UBE2A UBE3C UTP4 ZDHHC20 ZSWIM1
